Paper: PMC11506143
Gene lists read by software from the paper's tables and supplementary files (Rummagene). Names were converted to human gene symbols, whatever the organism studied; row order is not kept.

Column: animals-14-02955.nxml-Table_1-Gene_Symbol
Genes (31): ACACA, ACLY, ACSL1, ACSS2, ACSS3, AGL, ENO3, FADS1, FADS2, G6PD, GAPDH, GBE1, GPAT3, GPAT4, HK2, HMGCR, HMGCS1, HMGCS2, IDI1, LDHA, LIPE, MVK, PCK1, PFKFB3, PFKM, PGAM2, PGP, PKM, PNPLA2, PYGM, SCD
